Paper: PMC8472195
Gene lists read by software from the paper's tables and supplementary files (Rummagene). Names were converted to human gene symbols, whatever the organism studied; row order is not kept.

Column: ijms-22-09686.nxml--ADH_Subunit
Genes (5): ADH5, ADH4, ADH7, ADH6, ADH1A
